Paper: PMC3994416
Source: Rummagene, which extracts columns of genes from supplementary tables. Genes are given as human symbols even where the study used another organism, and not in the table's order.

Column: 1479-5876-12-74.nxml--Parameter
Caption: the primary osteolytic sites, particularly not in patients with metallosis. As summarised in Table **3**  Cytokine expression in tissue of patients with metallosis versus aseptic looseningCXCL8IL-1RANKRANKLCathepsin KCCL2CD14CD3TNFαCXCL10MRP14CXCL2
Genes (8): CCL2, CD14, CXCL10, CXCL2, CXCL8, S100A9, TNFRSF11A, TNFSF11

Column: 1479-5876-12-74.nxml--Unnamed_0
Genes (9): CCL2, CD14, CXCL10, CXCL2, CXCL8, IL1B, S100A9, TNFRSF11A, TNFSF11
